Paper: PMC6764674 (part 2 of 2)
Gene lists read by software from the paper's tables and supplementary files (Rummagene). Names were converted to human gene symbols, whatever the organism studied; row order is not kept.

Column: pone.0222946.s001.xlsx-4-GENE
Genes (632): A2M ABCC9 ABHD15 ABLIM3 ABRA ACADL ACKR5 ACTA1 ACTC1 ACTN2 ACTRT1 ACVR2A ADAMTS14 ADAMTS17 ADAMTS2 ADGRA1 ADPRHL1 AFAP1L1 AGAP2 AHNAK2 AKNAD1 AKR1C1 AKR1C8 AKT2 AMPD1 AMY1C ANK1 ANKRD44 ANKRD65 ANTXR2 APOBEC2 AQP3 ARHGAP24 ARHGAP5 ARHGEF37 ARID5B ARPP21 ASB4 ASB5 ASPN ATP1B4 ATP2A1 ATP2A2 ATP8B4 B3GNT3 BBOX1 BCAS1 BCL2A1 BCL6 BEGAIN BEST3 BGN BHLHE22 BHLHE41 BICC1 BIN1 BOLL BTC BTG3 C10orf71 C11orf96 C12orf42 C1S C1orf105 C1orf167 C2 C3 C3orf80 C4A C4B CA9 CACNA1S CACNA2D4 CACNB1 CACNG1 CACNG6 CALCRL CALML6 CAMK2B CAMTA1 CAP2 CARTPT CASP1 CASQ2 CASZ1 CAV3 CAVIN4 CCDC102B CCDC149 CCL18 CCNG2 CD109 CD82 CD86 CDC42 CDH13 CDKN1A CDKN2D CEBPB CELF3 CEMIP CEP85L CFAP276 CFB CFH CFHR3 CHI3L1 CHN2 CHODL CHRD CHRDL2 CHRNA1 CHRNB1 CHRND CHRNG CILP CILP2 CKM CLDND2 CLEC2A CLEC3B CLIC2 CMYA5 CNOT6L COBL COL19A1 COL20A1 COL22A1 COL25A1 COL5A3 COMP CORO6 CORO7 COX6A2 COX8C COXFA4L2 COXFA4L3 CPXM2 CRELD1 CRIP2 CRTAC1 CRYAB CSRNP1 CSRP3 CTBS CXCL13 CXCL16 CYB5R1 CYBRD1 DBH DBP DCAF5 DCHS2 DCX DDIT3 DES DGKD DHRS7C DIP2C DKK3 DLG2 DMRT3 DMRTA2 DNAJB4 DNAJB9 DNASE1L1 DOK5 DRC1 DRD4 DUSP1 DUSP28 EBF3 EFHD2 EGFR EHBP1L1 ELN ENO3 ENPP6 EPS8L1 EXOC3L4 FAIM2 FAM78A FAM81B FAM8A1 FAS FATE1 FBP2 FBXL16 FCHSD2 FGF7 FGF9 FGFRL1 FILIP1 FITM1 FNDC1 FNDC5 FOXD4 FOXD4L5 FRMD3 FRMPD1 FSTL3 FUT3 GADD45G GADL1 GALK2 GATM GBP2 GBP3 GDF15 GGTA1 GJA3 GJA5 GJD2 GLIS1 GLRA2 GNAO1 GNAS GP1BB GPC1 GPNMB GPR153 GPR15LG GPR179 GREM1 GRIK3 GRINA GUCA1B HCAR3 HERPUD1 HEYL HHATL HIPK3 HJV HLA-B HMBOX1 HNMT HOXB13 HRC HS3ST6 HSD17B2 HSD3B7 HSPA12A HSPB2 HSPB3 HSPB8 HTRA3 ICAM5 IFI6 IFIT2 IFITM10 IGFBP4 IGSF22 IL17B IL18RAP IL1RAP IL1RAPL2 IL20RA IL21 IL2RG INPP4B INSYN2A IP6K3 ITGA10 ITGA4 ITGB1BP2 ITGB6 ITIH5 ITPKB JAG2 JAM2 JAM3 JPH2 JSRP1 JUNB JUND KANK2 KAZALD1 KCNA7 KCNC1 KCNE5 KCNH2 KCNJ6 KCTD4 KHDC3L KIF19 KIF1B KIF3A KLF10 KLF13 KLF4 KLF5 KLF6 KLHDC7B KLHL13 KLHL14 KLHL30 KLHL31 KLHL40 KLHL41 KLK11 KREMEN1 KREMEN2 KRT1 KRT14 KRT16 KRT17 KRT5 KRT6A KRT79 KRT80 KRTAP10-8 KSR1 KY LAMA2 LAMB3 LAMP2 LDB3 LDLRAD1 LGI2 LMF1 LMNA LMO7 LMOD3 LRP10 LRRC14B LRRC2 LRRC39 LRRC7 LRRN4CL LRRTM2 LRTM1 LTBP2 MACROD1 MAMLD1 MAP1A MAP3K7CL MAP3K8 MAP4 MAPT MB MEF2C MEF2D MISP MLIP MLLT3 MLLT6 MMP14 MON2 MPPED2 MRAP2 MRLN MS4A10 MS4A8 MSC MSLN MSTN MTSS2 MTURN MUC3A MXI1 MYBPC1 MYBPC2 MYBPH MYF5 MYF6 MYH3 MYH6 MYH7 MYH7B MYH8 MYL1 MYL10 MYL11 MYL4 MYLK4 MYMK MYO16 MYO18B MYOD1 MYOG MYOM1 MYOM3 MYOT MYOZ1 MYOZ2 MYPN NAV3 NCAM1 NCOA7 NEB NEFL NELL1 NEUROD2 NEXN NFATC1 NFIX NKX6-2 NNAT NNMT NOD2 NOL3 NPPA NRIP3 NRN1 NSG2 NTNG2 NTRK1 NUDT18 NUMBL NUPR1 NXNL2 NXPH4 OBSL1 OLFML2B OPN3 OSMR OSR1 P2RX7 P4HA3 PALM2AKAP2 PALMD PAX7 PC PCGF5 PDE10A PDE1C PDE4DIP PDIA2 PDLIM3 PDLIM4 PDLIM5 PGA3 PHF20L1 PHLDA3 PI15 PI16 PITPNM3 PLAAT4 PLAGL1 PLCD3 PLCD4 PODNL1 POTEF POU6F1 PPEF1 PPFIA4 PPP1R15A PPP1R3E PPP6R1 PRDM2 PRDM8 PRKACA PRNP PROM2 PRR32 PTGER3 PTGS1 PTPRM PTPRQ PURA PWWP3B PZP RAB27B RAB9B RALYL RANBP3L RAP1GAP RAPSN RASD2 RASL10A RASSF4 RASSF5 RBFOX1 RBM20 RBM24 RC3H2 REEP1 RELL1 RFLNB RGS2 RGS7 RGS9BP RHBDL2 RHCE RNF103 RNF217 RORC RPA1 RPA4 RPS20 RRAD RTN1 RTN2 RUNX1 RUSC2 RXRG RYR1 SBSN SCG2 SCT SCUBE2 SDIM1 SEPTIN4 SETD7 SGCA SGCD SGCG SGIP1 SH3BP2 SH3GLB1 SHD SIAE SIX1 SIX2 SLC17A6 SLC1A4 SLC31A2 SLC51B SLN SLPI SMIM29 SMPD3 SMPX SMTNL1 SMYD1 SNTB1 SNX31 SOHLH2 SOX8 SPAG6 SPEG SPEN SPINK6 SPTB SRCIN1 SRGAP2 SRL SRPK3 SRPX2 SSC5D ST3GAL5 ST8SIA2 STAC3 STBD1 STC2 STING1 STMN4 SULF2 SVOP SYNE3 SYNPO2L SYNPR SYPL2 SYTL3 TACC1 TAS1R3 TBX1 TBX15 TBX18 TCAP TCEA3 TCEAL1 TCEAL7 TET2 TEX11 TGFB3 TGFBR3L THRB THSD4 TIMP1 TM4SF1 TMEM158 TMEM163 TMEM38A TMEM38B TMEM64 TMOD1 TMTC1 TNC TNFSF13B TNNC1 TNNC2 TNNI2 TNNT1 TNNT3 TNXB TOB1 TPM3 TRDN TRIM29 TRIM47 TRIM50 TRIM55 TRIM67 TRIM7 TRIM72 TSPAN33 TTC33 TTC9B TTN TXLNB UAP1L1 UBE2QL1 UNC45B USP2 UTP23 VAMP2 VDR VEGFA VGLL2 VGLL3 VSTM4 VWA5B2 WDR44 WNT10A WNT4 WNT7B XIRP2 YAF2 YIPF2 ZCWPW1 ZDHHC8 ZEB1 ZFP36 ZFYVE28 ZIC1 ZMAT3 ZNF106 ZNF385B ZNF474 ZNF536 ZNF556

Column: pone.0222946.s001.xlsx-5-GENE
Genes (188): ACOX2 ACTG2 ADAMTS17 ADAMTSL3 ADGRL4 AGR2 AKAP19 ALOX15B ANGPTL1 ANKS1B APOC3 APOL6 ARHGDIB ART4 ASPA BATF BCHE C14orf180 C1QA C1QB C1QC C1QTNF1 CARD6 CAVIN2 CCDC68 CCL14 CCL21 CCL3 CCL4L2 CCR1 CD14 CD163 CD53 CD93 CDH12 CDH7 CEACAM1 CEP126 CFI CHRM2 CLEC3A CNTN6 COL4A1 CPED1 CRYGC CSF1R CSMD3 CYBB DAB2 DACT2 DDC DGKB DHRS9 DNAJC22 DNASE1L3 DPP10 EFCAB6 EFNB2 ENOX1 F10 F13A1 FBXO24 FCGR2B FCGR3A FUNDC2 GABRA1 GALNT10 GIMAP1 GIMAP2 GIMAP4 GIMAP6 GJC2 GMFG GPR34 GRIA4 GRIK2 GRIN2A HGD HIC1 HNMT HPGDS HS6ST3 HTR2A HTRA3 IL13RA2 IL18R1 IL1RAP IL6ST IL7 IRAG1 ITGA1 ITGB2 ITIH5 KALRN KCTD16 KLHL32 LAIR1 LAPTM5 LILRB3 LILRB5 LKAAEAR1 LRRC17 LRRC63 LST1 LTBR LY96 LYVE1 MAN1A1 MARCHF1 MARCHF3 MME MS4A4A MS4A7 MYLK NEBL NMBR NPY2R NRG3 NXPH2 ODAPH OLFML3 OSBP2 PCDH12 PCDH7 PDE7B PDZRN4 PECAM1 PHOX2B PIEZO2 PIRT PLA2G2A PLA2G2C PLAC9 PLCXD3 PLVAP PML PPP2R2C PRLR PTGER4 PTPRT PTX3 RAB27A RARB RIMS1 RNASE6 RNF112 ROBO4 RSPO2 RTP4 S100A8 SAP30L SARM1 SASH3 SCN7A SEC16B SERPINA1 SFRP5 SIAH3 SLC18A3 SLC22A11 SLC22A3 SLC60A1 SLC6A4 SLCO2B1 SMCO3 SPHKAP SRGN STAB1 SULT1E1 TBX5 TET2 TLR1 TLX3 TMEM196 TMEM272 TMEM98 TNFSF10 TSPAN32 VMO1 VSIG4 VWA5B1 WDFY4 WFDC1 WNT2 XAF1 ZBTB7C ZG16B ZNF641

Column: pone.0222946.s001.xlsx-6-GENE
Genes (60): ACSM2B ACSM3 AOC1 ASCL2 ATP12A BHMT CASR CCDC198 CLDN19 CLDN2 CLRN3 CNTN3 CUBN CWH43 DEFB1 ELF5 FABP1 FXYD2 GAL3ST3 GBA3 GLYAT HBG1 HLA-DMB IRX1 KCNJ15 LHX1 LRRC19 MAOB MCCD1 MPZL2 MT1H NAT8 NR1H4 OPRK1 OVOL1 PAX2 PDZK1 PRR35 PRSS57 PTPN3 S100A1 SLC12A1 SLC26A7 SLC32A1 SLC34A1 SLC39A5 SLC3A1 SMIM22 SMIM24 SOST TFCP2L1 TINAG TMEM213 TMEM238L TMPRSS4 TSPAN1 UGT2B7 VAV3 WSCD2 ZNF441

Column: pone.0222946.s001.xlsx-7-GENE
Genes (280): ABTB2 ACBD7 ACOXL ACTL8 ADD2 AKAP1 ANKEF1 AP1S3 AP4S1 APELA ARHGAP23 ARHGAP4 ARHGAP45 ARHGEF10 ARHGEF16 ARVCF ATXN7L1 AURKC B3GAT1 C16orf89 C1GALT1 C1orf226 C6orf132 C6orf141 CAGE1 CALCR CALN1 CAMK2N2 CAMKV CAPN13 CARD11 CASP3 CCDC13 CCDC24 CD244 CEBPZ CFAP95 CHDH CHRNB2 CHST4 CKMT1A CLDN10 CLRN1 CNKSR2 COA7 CPNE9 CR2 CRYGD CSMD2 CUX2 CUZD1 CYB5R5 CYP26A1 CYP2S1 CYP4X1 DERL3 DHRS11 DLEU7 DMKN DNAJA4 DOCK5 DRAXIN ECE2 EFR3B EMG1 ENHO EPB41L4B EPHA1 ERG28 ESRP1 ETNPPL ETV1 EXOSC5 FABP6 FAM124A FAM222B FAM241B FDFT1 FEZF1 FGF2 FGFBP3 FHDC1 FIG4 FLT1 FOXA2 FRAT2 GALNT7 GCNT2 GDAP1 GHRH GHRHR GJA4 GNG4 GPRIN2 GRIA3 GRM3 GRPR GRTP1 GSTO2 GTSF1 GUCA1B GULP1 HAPLN4 HES3 HESX1 HGH1 HLA-DPB1 HMGCR HTR1A HTR7 HYCC1 HYPK IGFBP6 IGSF1 IGSF21 IL17C IRX4 ITGA6 ITPK1 ITPR2 JADE1 JARID2 KAT7 KCNG3 KCNS1 KDM4C KDM6A KLHL6 KLHL7 KLRG2 KRTCAP3 LARGE2 LCK LEFTY1 LHFPL4 LPAR3 LRAT MAP7 MARVELD2 MCF2 MFGE8 MICB MMP25 MPV17L MROH1 MSMP MT1B MT1F MVD NALCN NANOG NAP1L2 NBEAL2 NDUFAF7 NFE2L3 NLE1 NLGN4X NLGN4Y NLRP12 NOS2 NPFFR2 NTHL1 NUTM1 OCIAD2 OCLN ONECUT1 OPTC OR1D2 OSCAR OTUD6B OTX1 OTX2 OVOL2 PADI1 PCDH1 PCNX2 PDCD2L PDZD4 PF4 PHACTR2 PHC1 PIM2 PITPNC1 PLPP2 PNMT PNPLA5 PPM1N PPP4R4 PRDM14 PRF1 PRKAR1B PRM1 PRODH PROX2 PTGES2 RAPGEF5 RASGRF2 RBPMS RECQL5 RELL2 RHEB RHPN1 RIMS2 RIT2 RLN1 RND2 RPS6KA2 SALL2 SCAMP5 SCGB3A2 SEMG1 SEPHS1 SETD6 SHANK2 SHC3 SIT1 SIX6 SLC22A7 SLC25A45 SLC29A3 SLC2A14 SLC38A4 SLC43A2 SLC45A4 SLC68A1 SMPDL3B SOX13 SOX3 SP140 SPIB SPRED3 STAG3 STYK1 SYNJ2 SYT14 TCOF1 TDRKH TDRP TEAD4 TENT5B TERF1 TERT TESMIN THBS3 TIMP4 TLCD1 TM4SF18 TMC5 TMEM229A TMEM63A TMEM74 TNFRSF10A TNFRSF8 TRIM46 TRIML2 TTLL12 TUNAR UCHL1 UNC13A UNC5D USP44 VEPH1 VGF VIL1 VSIG10 VSTM1 VWDE XG ZAR1 ZBTB3 ZBTB8B ZDHHC23 ZFYVE9 ZNF165 ZNF483 ZNF589 ZNF619 ZNF620 ZSCAN10 ZXDC

Column: pone.0222946.s001.xlsx-8-GENE
Genes (247): ABHD17B ABHD5 AEN AFMID AMBP ANKHD1 ANKRD33B ANKRD55 ARHGAP36 ARMCX1 ARMH3 ASTE1 ATF7 BCAT1 BEX5 BOLA2B C1orf94 C2orf80 C5orf58 CACNA2D3 CAPN13 CAPN15 CASP10 CCDC125 CCDC88C CCK CCL26 CCNC CD40 CDH23 CEND1 CER1 CFAP119 CGAS CGB7 CHST11 CKMT1A CLDN10 CLDN6 CLUH COMT CRYBA4 CRYGB CSMD2 CSN1S1 CTRL CTSC CYYR1 DCAF1 DDX11 DDX21 DDX51 DHX34 DLEC1 DNAJB5 DOK3 DPH2 DUSP6 ELOA EME2 ENHO ENPP1 ENTREP1 ERI1 ETF1 ETV4 ETV5 EXOC7 FAM174A FGD4 FGF19 FGFR1 FHIP1A GABRB3 GAL GARIN1B GCNT4 GFOD1 GFPT2 GK GLB1L3 GLI1 GNGT2 HACL1 HAS3 HKDC1 HS1BP3 HSD17B7 HSPA8 HSPH1 ICMT IFNLR1 IGSF9B IL21R INPP5F IRAK1BP1 ITGB5 ITLN2 ITM2A JADE2 KCNK17 KDM2B KIF5A KIF5C KLF8 KLK13 KLKB1 KRTAP19-8 LMTK2 LOC391322 LRP8 LRRC34 LRRC55 MAGEH1 MAK16 MANEAL METTL1 MFSD2A MICAL3 MMP25 MNMIP1 MOSPD1 MPRIP MREG MRM1 MRM3 MRPL19 MTCL1 MTCL3 MTHFD1L MTMR1 MX2 MYBBP1A MYO19 NALF2 NCDN NDOR1 NECAB2 NECTIN1 NEK11 NEK8 NFASC NLRP2 NOCT NOL6 NQO1 NTS OLFM1 OLIG2 ORM2 PAQR4 PARP8 PCYT1B PGAM5 PHF21B PIGL PLA2G3 PLPP7 PMAIP1 POLA2 POU5F1 PPM1J PRG2 PRIM2 PRKAR1B PRR23D1 PRUNE2 PSMD12 PSMD5 PTPRCAP QNG1 RAB39A RAB39B RAD1 RCL1 RELL1 RIC3 RNFT2 RPS6KL1 RRP12 RTN4RL1 SACK1E SACK1G SACS SCG3 SEH1L SEL1L3 SELENOI SFXN5 SHISA9 SLC17A9 SLC1A5 SLC25A18 SLC29A2 SLC2A3 SLC38A5 SLC39A14 SLC4A11 SLC7A1 SNRPN SNURF SPDEF SPRY4 SRM SSH1 SSTR2 STEAP1 STEAP3 SYT12 TACC2 TAF4B TAF5 TAF5L TBC1D15 TEX19 TFCP2 TMEM132B TMEM132D TMT1B TNFRSF11A TNIK TPM3 TPP2 TRIM4 TRIM9 TRMT61A TUBA4A TUBB2A TXNRD2 TYW3 UBAP2L USP31 USP51 UTP14A VASP WARS1 XPO5 YIF1B ZDHHC22 ZIC2 ZIK1 ZNF195 ZNF280D ZNF331 ZNF365 ZNF582 ZNF717

Column: pone.0222946.s001.xlsx-9-GENE
Genes (271): ABTB3 ADAMTSL1 ADCY5 ADGRG2 ALKAL2 ANK2 ANXA3 AP1S3 APELA ARFGEF3 ARHGEF4 ASB2 B3GALT1 BEND4 BEX2 BICDL1 BRINP1 BSPRY BTBD17 C1orf115 C1orf21 C1orf226 C2orf15 CABP1 CALB2 CAMSAP3 CARMIL1 CAV1 CCKBR CDC50B CDCP1 CDHR3 CDS1 CELSR2 CGN CGNL1 CH25H CHGA CHGB CHRM3 CHST9 CLDN3 CLDN7 CRABP1 CRB3 CRH CXCL12 CYP2J2 CYRIA DBNDD1 DCLK1 DDIT4L DTX1 EGLN3 ELL3 ERBB2 ERICH5 ESPN EXOC6 EZR FAM110C FAM111A FAM131B FAM184A FAM3B FBP1 FBXL22 FBXO44 FERMT1 FEZ1 FGF12 FGFR2 FNDC10 FOXD3 FOXJ1 FOXO1 FOXO4 FOXP4 FRMD5 GALNT3 GALNT6 GASK1A GCNT2 GFRA1 GLI2 GLS2 GNG4 GOLT1A GPR160 GRB14 GRHL1 GRIA4 GSG1 HOOK1 HS3ST5 HSD11B2 ICA1 IFT27 IQSEC3 IRF6 ITPR3 JCAD JMY JPH4 KCND2 KCNF1 KCNJ11 KCNK1 KCTD14 KDF1 KDR KHK KIAA0040 LAD1 LLGL2 LMNA LMO3 LNX1 LOC728743 LPL LRATD2 LRIG1 LRRTM4 MAL2 MAP2 MAP3K5 MAP6 MAP7 MARCHF3 MARVELD3 MBP MCHR1 MCTP1 MGAT5B MMP10 MMP24 MPPED2 MPZL3 MT1E MT1M MT2A MTARC2 MTMR7 MX1 MYH11 MYO5C NALCN NAP1L3 NAV1 NIBAN1 NOL4 NOVA2 NOXO1 NR3C1 OLIG1 OR7G1 OSBPL10 PACSIN1 PAOX PARD6A PARP12 PARP9 PATJ PBX1 PDE4B PDGFA PDGFB PDPN PDZD2 PFKP PGPEP1 PIEZO1 PIGM PIP5KL1 PKDCC PKP2 PLCH1 PLEKHA6 PLEKHA7 PLPPR5 PMEPA1 PNMA2 PODXL PPP1R17 PPP1R1A PPP2R2B PPP4R4 PRKCB PROM1 PRSS16 PSMB8 PTCHD1 RAB17 RAB25 RAB33A RAB38 RAB3C RARRES2 RASSF2 RASSF7 RBM47 RET RGS16 RGS7BP RHPN2 RIPOR2 RNF144B ROR1 RPRM RTN4R RYR2 SAMD10 SAMD3 SBK1 SCRT2 SEMA5B SFRP1 SFRP2 SH3GL2 SHANK2 SHISA2 SHISAL1 SHROOM2 SLA SLAIN1 SLC16A12 SLC1A1 SLC27A2 SLC51A SLC9A7 SLCO4A1 SMIM10 SMIM3 SNTG2 SOCS1 SOCS3 SORBS2 SOX2 SP110 SPINT1 STAMBPL1 STC1 STOX2 SYP SYT4 SYT9 TBC1D8 TCF7L1 TCF7L2 TFPI2 TJP2 TLE1 TM7SF2 TMEM125 TMEM191B TMT1A TNFAIP6 TNN TOR4A TOX TOX3 TRERF1 TRIM22 TRPC4 TTBK1 VASH2 VAT1L WSCD1 ZFHX2 ZMAT4 ZNF512B

Column: pone.0222946.s001.xlsx-10-GENE
Genes (132): ADAMTS8 ADGRB1 ADM AK4 AKAP1 ANKEF1 AP1M2 APELA APLN ARC ARFGEF3 ARHGAP8 ARHGAP9 BATF2 BOK BRSK2 BSN C10orf105 CACNA2D3 CACNG7 CALB1 CBLC CBLN1 CDC42EP3 CDH26 CHST7 COBL CXCL3 DPYSL3 EAF2 ELAVL2 EPB41L5 EPCAM ESRP2 ETV1 FAM174B FAT3 FGD4 FGF2 FLT1 FRMD5 FZD5 GALNT17 GALR1 GDF3 GDPD2 GNAO1 GPC4 GRHL2 GRM4 GSG1 GUCA1A HK2 HMOX1 HS3ST2 IGSF9B IQSEC2 JADE1 KCTD8 KDF1 KIF1A KIF21A KIF26A KIF5A KLF7 LEFTY2 LHX4 LIPA MACC1 MARCHF4 MARVELD2 MMP9 MYC MYH2 MYRIP N4BP3 NOS1AP P2RY1 PCDH1 PCDH11X PCDH11Y PDE2A PGBD5 PGPEP1 PLA2G4C PLAAT3 PLCH1 PODXL2 POU3F3 PPM1N PRODH PROK2 PRR5-ARHGAP8 RAB17 RAB3C RABGAP1L RASGRP2 RBFOX3 RBM47 RGS17 RIMKLA RPRML SCNN1A SEMA6A SH2D3A SHC3 SHROOM3 SLC10A4 SLC16A10 SLC29A1 SLC37A1 SLC52A3 SNAI3 SORL1 SOX21 SYT6 SYTL2 TDRKH TESC TEX14 TFF3 THY1 TMEM114 TMEM178B TRIM54 UNC79 VASH2 VAV1 VSNL1 VWA1 WWC1 ZBTB7B

Column: pone.0222946.s001.xlsx-11-GENE
Genes (1071): AASS ABCD3 ABI3 ABRACL ACACA ACAP1 ACAT2 ACLY ACOT1 ACOT7 ACTL6A ACTR5 ADAM23 ADAMTS19 ADAT1 ADAT2 ADPRH ADRM1 AFG2A AGMAT AGO1 AGPS AIF1L AIM2 AIMP2 AJAP1 AK2 AKIRIN1 ALDH16A1 ALDH4A1 ALG1 ALG13 ALG1L2 ALG6 ALKBH8 ALMS1 ALOX12 ALPL ALS2 AMT ANAPC1 ANKRD16 ANKRD18A ANKRD18B ANKRD42 ANP32E AP1S2 AP4S1 API5 APOC1 ARG2 ARHGAP11A ARHGEF39 ARID3B ASB1 ASF1B ASL ASTN2 ATAD3B ATAD3C ATAD5 ATG10 ATG16L1 ATG4C ATP11C ATP13A2 ATP4A ATRIP AUNIP AURKA AURKB AVEN B4GALT6 BAD BCL2L12 BEND3 BEX1 BIRC5 BLM BMAL2 BMP2K BOLA2B BOLA3 BOP1 BORA BORCS8 BRCA1 BRCA2 BRI3BP BRIP1 BRMS1 BUB1 BUB1B BUB3 C18orf54 C19orf84 C1QBP C1orf74 C2CD3 C5orf34 CA14 CAPN9 CARNMT1 CBS CBX3 CCDC134 CCDC137 CCDC138 CCDC150 CCDC18 CCDC88C CCM2L CCNA2 CCNB1 CCNE2 CCNF CCNJL CCNYL1 CCR7 CCT5 CD24 CD40 CD79B CDC20 CDC23 CDC25A CDC25C CDC45 CDC6 CDC7 CDCA2 CDCA3 CDCA5 CDCA7 CDCA7L CDHR1 CDK1 CDK12 CDK5RAP1 CDKN3 CDT1 CECR2 CELSR3 CENPH CENPI CENPK CENPM CENPN CENPO CENPQ CENPU CENPV CEP128 CEP43 CEP44 CEP55 CEP76 CEP78 CEP83 CES1 CHAC2 CHAF1A CHAF1B CHD7 CHEK1 CHEK2 CHMP4C CHORDC1 CHRNA5 CHST10 CHST6 CIT CKAP2 CKS1B CLN6 CLOCK CLSPN CNKSR1 CNMD CNPY2 CNPY3 CNTRL COMMD4 COQ2 COQ3 CORO2A CP CPNE4 CPSF6 CRIP3 CRIPTO CRYBA1 CRYBB1 CRYBB2 CRYBG2 CRYZ CSE1L CST1 CST2 CSTF2 CTPS1 CTSV CXADR CXCL5 CYB5D1 CYB5R5 CYCS CYREN DARS2 DAZAP1 DBF4 DBF4B DBT DCAF12L1 DCAF15 DCBLD2 DCPH1 DCTPP1 DDIAS DDX18 DDX25 DDX31 DDX39B DDX46 DDX52 DDX55 DEPDC1 DEPDC1B DESI1 DHCR24 DHCR7 DHFR DHX33 DHX34 DHX37 DIAPH1 DIAPH3 DIS3L DKC1 DLAT DLGAP5 DMRTA1 DNAAF2 DNAJB6 DNAJC11 DNAJC15 DNMT3B DOCK4 DOT1L DPEP1 DPPA2 DPPA4 DPY19L1 DRC11 DRC8 DSCC1 DSN1 DTL DTWD2 DTYMK DYDC2 DYNLL2 DZANK1 E2F1 E2F3 E2F7 EBP ECE2 ECT2 EEF1E1 EFCAB10 EFR3B EIF4E EIF5A EIPR1 ELAC2 ELOVL6 ELP1 EMB EMG1 ENSA ENTPD7 ENTR1 ENTREP2 EOGT EPB41 ERCC6L ERG28 ERICH6 ERVMER34-1 ESCO2 ESPL1 EWSR1 EXO1 EXOC3L2 EXOC6B EXOSC2 EXOSC3 EZH2 FAAP24 FABP5 FADS2 FAM111B FAM133B FAM169A FAM199X FAM209B FAM86B1 FANCA FANCB FANCD2 FANCI FANCM FAR2 FASN FASTKD1 FBXO28 FDPS FEM1A FEN1 FGF20 FIGNL1 FIRRM FITM2 FLVCR1 FLYWCH1 FOXA3 FOXL2 FOXL2NB FOXM1 FOXRED1 FUOM FUS FXN G2E3 G6PD GABPB1 GALNT8 GART GBX2 GCDH GCH1 GCNT4 GEMIN6 GEN1 GFER GGCT GINS1 GINS2 GINS3 GINS4 GJC3 GLDC GLMN GLYCTK GLYR1 GMNN GNL3L GNRH2 GPATCH2 GPATCH4 GPD2 GPR19 GPR63 GPRIN1 GPX3 GRB10 GREB1 GRPEL1 GRWD1 GSTCD GTF3C6 GTPBP3 GTSE1 H1-1 H2AZ1 H2BC21 H3C11 H4C1 H4C11 H4C12 H4C16 H4C6 HACD2 HASPIN HAUS2 HAUS6 HAUS8 HBS1L HCFC1 HCN4 HDAC2 HDX HEATR3 HELLS HJURP HLA-DMA HMBS HMGA1 HMGB3 HMGCS1 HMGN5 HMMR HNRNPAB HNRNPD HNRNPLL HNRNPM HNRNPU HOMER1 HPDL HROB HS1BP3 HS3ST4 HSD17B6 HSD17B7 HSPA14 HSPA4 HSPE1 HTATIP2 HYLS1 IARS1 ICMT IDE IDH1 IFT56 IHH ILF3 IMPA1 INAVA INCENP ING5 INTS7 IPO4 ITSN1 IYD IZUMO2 JADE2 JAKMIP2 JPT1 KBTBD8 KCNE3 KCNK17 KCNK5 KDM2B KHDRBS3 KHSRP KIAA0408 KIF14 KIF15 KIF18B KIF20B KIF22 KIF23 KIF4A KLHDC4 KLHL4 KLRG1 KNTC1 KPNA2 KPNB1 KRTAP19-5 L1TD1 LBHD1 LCTL LETM1 LHPP LIG3 LIMD2 LIN28A LIN28B LIPG LIPT2 LMNB1 LOC389831 LPAR4 LPCAT1 LRR1 LRRC4 LRRC8B LSG1 LSR LTV1 LY6K LYAR LYN LYPLA1 MAD2L1 MAGOHB MALL MAP3K20 MAP3K9 MAP7D2 MAP7D3 MARCHF10 MARS2 MASP2 MASTL MATN3 MBD2 MBOAT7 MCCC2 MCM10 MCM2 MCM3 MCM4 MCM5 MCM6 MCM7 MCM8 MDFIC MDN1 MED20 MED22 MELK METAP1D METAP2 METTL1 METTL21A METTL8 MFSD11 MGST1 MINDY4 MIS18A MIS18BP1 MIX23 MMS22L MND1 MNS1 MNT MOB3B MOCS1 MPHOSPH6 MPV17L MPV17L2 MREG MRPL12 MRRF MRS2 MRTO4 MSH2 MSL3 MT-ND6 MT1X MTBP MTFP1 MTFR2 MTG1 MTHFD1 MTMR8 MTRF1L MYBL1 MYBL2 NAA25 NAA40 NAA50 NACC1 NAE1 NASP NAT1 NAT2 NCAPD3 NCAPG NCAPG2 NCOA5 NDC1 NDC80 NDUFAF4 NDUFAF6 NEDD9 NEIL3 NEK2 NETO1 NFKBIB NKAIN1 NLN NMU NOC2L NODAL NOL10 NOL9 NOM1 NOP14 NOP16 NOP56 NOPCHAP1 NOTCH4 NR5A2 NR6A1 NSDHL NSUN2 NSUN5 NUDT15 NUP155 NUP188 NUP210 NUP35 NUP43 NUP50 NUP88 OAZ3 OIP5 OPRD1 OR5AS1 ORC1 ORC2 ORC5 ORC6 OSCP1 P2RY2 PA2G4 PABPC1L PABPC4L PAICS PAK1 PAK1IP1 PALB2 PALM3 PANK1 PAQR3 PAQR9 PARN PARP1 PARPBP PASK PATE2 PATZ1 PAWR PBDC1 PCBD2 PCK2 PCNA PCSK9 PCYT2 PDCD11 PDE12 PDE3B PDE7A PDP2 PDSS1 PDYN PFAS PFN1 PGBD1 PGGT1B PHB1 PHC1 PHF5A PHF7 PHLPP1 PHOSPHO2-KLHL23 PHTF1 PIERCE1 PIF1 PIGW PIMREG PINX1 PKMYT1 PLCB3 PLCG2 PLCXD1 PLEKHA5 PLEKHA8 PLEKHB2 PLK1 PLK4 PMEL PNLIPRP2 PNO1 PNP PNPLA3 PNPT1 POC1A POLE2 POLQ POLR1A POLR1B POLR1G POLR3G POLR3H POLR3K POP1 POP5 PPAN PPAT PPIL1 PPM1F PPM1H PPP2R1B PPT1 PREX2 PRIM1 PRIM2 PRKDC PRMT5 PRMT7 PROP1 PRPS1L1 PRR11 PRR19 PRR22 PRTFDC1 PSAT1 PSMC3IP PSMD1 PSMD11 PSMD14 PSMD5 PSME3 PSME4 PSPC1 PSRC1 PTBP1 PTBP2 PTCD2 PTPN2 PTPN20 PTPN4 PTPRZ1 PUM3 PUS1 PUS7 PWP2 PYCR3 PYM1 QTRT1 QTRT2 RAB3B RAD18 RAD51AP1 RAD51D RAD54B RAD54L RADX RAN RANBP1 RAP1GAP2 RASAL2 RASGEF1A RBBP5 RBL1 RBM14 RBM15B RBM19 RBPMS2 RCAN2 RCC1 RCC2 RCE1 RECQL4 RFC2 RFC3 RFWD3 RHOH RIC8B RIF1 RMI2 RNASEH1 RNFT2 RPA3 RPE RPP30 RPP40 RPS26 RPS6KA6 RRM2 RRP1 RRP15 RRP36 RRP9 RRS1 RSU1 RTKN2 RUBCNL RUMY1 RUMY4 RUVBL1 SAAL1 SACK1D SACK1F SACK1G SALL1 SALL4 SAMD15 SAP30BP SAPCD2 SASS6 SCLY SCN4A SCN8A SDAD1 SELENOV SERPINA5 SET SETD4 SETMAR SF3A3 SF3B4 SFMBT1 SFN SFPQ SFXN2 SGO1 SGO2 SH2B3 SH2D4B SHCBP1 SHISAL2B SHMT1 SHPRH SINHCAF SIRAL1 SKA1 SKA2 SKA3 SLA2 SLC16A1 SLC19A1 SLC22A23 SLC25A10 SLC25A15 SLC25A21 SLC25A33 SLC26A6 SLC27A4 SLC2A6 SLC2A8 SLC30A6 SLC35F2 SLC38A6 SLC39A14 SLC43A3 SLC5A6 SLC6A6 SLC7A11 SLC7A3 SLC7A5 SLC7A8 SLC9A1 SLCO4C1 SLFN13 SLIRP SLITRK4 SLX9 SMARCAD1 SMARCD1 SMC2 SMIM12 SNAPC4 SNRNP25 SNRNP40 SNRPD1 SNRPF SNRPG SOCS2 SORD SOX13 SP8 SPAG5 SPANXA1 SPATA24 SPATA45 SPC24 SPC25 SPHK2 SPOUT1 SPRED1 SPRYD4 SRD5A3 SRRT SRSF2 SRSF3 STARD4 STEAP1 STEAP1B STEEP1 STIL STIMATE STIP1 STON2 STRA6 STRIP2 STX6 STXBP5L SULT1C2 SUPT16H SURF2 SURF6 SUV39H1 SUV39H2 SV2A SYNCRIP SYNE4 SYT14 TAB3 TACC3 TAGLN TANGO6 TARBP2 TBC1D31 TBPL1 TBXAS1 TCL1B TCN2 TCOF1 TDG TEDC1 TEDC2 TEX10 TEX15 TFAM TFDP1 TFDP3 TFPT TGS1 THAP10 THUMPD3 TICRR TIGAR TIMCC TIMM10 TIMM8A TIPIN TKT TMEM120B TMEM154 TMEM164 TMEM177 TMEM178A TMEM89 TMEM92 TMEM97 TMPO TMTC3 TNPO3 TOMM40 TONSL TOP1 TOP3B TP53I3 TPM3 TRAF2 TRAIP TRAPPC14 TRIM11 TRIM14 TRIM58 TRIM61 TRIM71 TRIP13 TRMT6 TRMT61B TRMU TROAP TSEN2 TSFM TSLIG1 TSLIG3B TSN TSR1 TTF2 TTI2 TTK TUBA1C TXNDC9 TYW2 UBE2C UBE2NL UBE2Q1 UBE2S UBE2T UBE3C UCK2 UCN2 UGT3A2 UGT8 ULK4 UMPS UNG UNK UPP1 URB2 USB1 USHBP1 USP10 USP45 USP49 UTP20 UTP4 UTP6 VENTX VIPR1 VPS33A VRK1 VRTN VSIG10 VTI1A VWA8 WAPL WDFY2 WDHD1 WDR12 WDR35 WDR4 WDR43 WDR62 WDR77 WDR89 WEE1 WNK3 WRAP53 WWC2 WWOX XPO5 XRCC2 XRCC3 YWHAE ZBTB24 ZBTB39 ZBTB9 ZC2HC1C ZDHHC15 ZFP69B ZGRF1 ZIC3 ZIC5 ZMYM1 ZNF100 ZNF107 ZNF114 ZNF132 ZNF174 ZNF202 ZNF215 ZNF268 ZNF273 ZNF280D ZNF283 ZNF286A ZNF316 ZNF326 ZNF33A ZNF35 ZNF367 ZNF470 ZNF48 ZNF480 ZNF485 ZNF519 ZNF530 ZNF544 ZNF552 ZNF559 ZNF587B ZNF655 ZNF660 ZNF669 ZNF674 ZNF691 ZNF695 ZNF718 ZNF730 ZNF782 ZNF814 ZNF850 ZNF90 ZSCAN12 ZSCAN16 ZSCAN2 ZW10 ZWILCH ZWINT

Column: pone.0222946.s001.xlsx-12-GENE
Genes (135): ABCD3 ACTR3C AEN AFG2B AMIGO3 ANKFY1 ARHGEF10 ATAD3B ATXN2L BMS1 BTBD7 C21orf91 CARD9 CCDC40 CCT3 CDR2L CENATAC CEP68 CFP CHM CHRNA10 CLCN6 CLTC COL27A1 COQ4 DDX11 DDX55 DIDO1 DNM1L DQX1 DUSP5 EIF2S3 EIF3D ENGASE ETNK1 EWSR1 EXOC7 FAM209A FOSL1 GABBR1 GGA1 HAO1 IFRD1 IL17RB IMMT KIAA0319L LASP1NB LRRFIP1 LSM3 LUC7L LY6G5B MACF1 MAGOHB MAT2A MRPL38 MSANTD3 MT-ND1 MTRR MYSM1 NAMPT NAP1L4 NCBP1 NOL6 NOP2 NPLOC4 OBSCN ORM1 OTUD6B OXNAD1 OXR1 PABPC1L PAFAH1B2 PCDHGA9 PCYT1A PDE7A PIGL PIK3CB PMM2 POLE PRDX4 PRUNE2 PSMA1 PTPRG PVRIG PWWP2A RPGR RPRD1A RPS21 RPS27 RPS4X RPS6 RRN3 RSKR SAFB2 SEC13 SETD6 SF1 SIRT7 SLC68A1 SLF2 SMIM7 SRSF1 STAG3 SUGP2 SUN1 SYNGAP1 TAF8 THOC1 TMEM87A TNFRSF12A TOE1 TP53 TRAF4 TRAPPC10 TRAPPC8 TTLL5 UBAP2 UBR4 UROS USP37 UVSSA VAC14 VSIG1 WDR3 ZBTB24 ZMYND8 ZNF121 ZNF134 ZNF267 ZNF326 ZNF367 ZNF551 ZNF582 ZNF587B ZNF75A

Column: pone.0222946.s001.xlsx-13-GENE
Genes (80): ARHGAP11B ARSL ASPM BCL6B CCDC157 CCDC71 CCNB1 CCNC CDCA8 CENPA CENPE CENPF CEP128 CEP55 CFAP46 CKAP2L CYB5B CYP2F1 DEPDC1 DHFR ECSCR EME1 ERN2 FAIM FIGNL2 GLYATL1 H1-5 H2AC13 H2AC16 H2BC3 H3C10 H3C15 H4C13 HLA-DOA IGDCC3 KCNG1 KCNRG KIF18A KIF2C KIFC1 KNL1 KRT18 LDAH MAPK9 MED20 MMACHC MTARC1 MYCN NEK2 NLK NME5 NUF2 PAIP1 PBK PHOSPHO2 PLEKHH1 PRMT6 QRSL1 RDM1 REC8 RLN2 RSPO4 SANBR SLC25A13 SLC4A8 SPIN4 SPINK2 TCF15 THEM4 TIE1 TK1 TRIM17 TRIM24 TRIM6 TSTD3P TTC12 WFIKKN1 ZBTB12 ZNF239 ZNF594
